Gene lists read by software from the paper's tables and supplementary files (Rummagene). Names were converted to human gene symbols, whatever the organism studied; row order is not kept.

Genes (7): TLR2 TLR3 TLR4 TLR5 TLR6 TLR8 TLR9
Column: 12864_2017_3983_MOESM9_ESM.docx-0-Gene
Caption: Effects Model of Evolution (MEME) algorithm. Eleven codon positions in 7 wolf TLRs (TLR2–6, TLR8–**9**)  Species-specific positive selection sites in wolf TLR repertoire by MEME method. (DOCX 21 kb)

Genes (10): TLR1 TLR10 TLR2 TLR3 TLR4 TLR5 TLR6 TLR7 TLR8 TLR9
Column: 12864_2017_Article_3983.nxml--Locus
Caption: across the carnivorous lineage, with mean ω values ranging from 0.173 to 0.527 (Table **4**)  Positively selected sites across carnivorous TLRs as inferred by different methodsTLR1TLR2TLR3TLR4TLR5TLR6TLR7TLR8TLR9TLR10

Paper: PMC5545864
